Paper: PMC6007224
Gene lists read by software from the paper's tables and supplementary files (Rummagene). Names were converted to human gene symbols, whatever the organism studied; row order is not kept.

Column: bay046.nxml--Gene
Caption: in this network and the top 10 degree miRNAs and genes are listed in **Table 1**  Top 10 gene, miRNA biomarkers and protein biomarkers in the networksaTP53VEGFAEGFRMYCTNFEGFSTAT3CDH1MMP9CTNNB1
Genes (8): BCL2, BTG2, CDKN1A, CDKN1B, IGF1R, MYC, NUFIP2, ZNF460

Column: bay046.nxml--Protein
Caption: in this network and the top 10 degree miRNAs and genes are listed in **Table 1**  Top 10 gene, miRNA biomarkers and protein biomarkers in the networksaTP53VEGFAEGFRMYCTNFEGFSTAT3CDH1MMP9CTNNB1
Genes (10): CDH1, CTNNB1, EGF, EGFR, MMP9, MYC, STAT3, TNF, TP53, VEGFA
